Source: Rummagene, which extracts columns of genes from supplementary tables. Genes are given as human symbols even where the study used another organism, and not in the table's order.

Genes (184): POLR2J3, IFIT3, SPEN, YRDC, TMEM140, IRF2BP2, SLFN11, TWF2, IL27RA, IFNAR2, ATOSB, DPEP2, MAP7D1, CFAP20, PIP4K2A, CREBRF, RAB24, GPAT3, SSBP1, PFKFB4, CD55, RPL7A, AKAP17A, SQLE, RSRP1, RASA1, MIDEAS, LHFPL2, RTN3, PLAGL2, GLE1, SDE2, SLC39A8, ARAP3, PIK3CG, TLR6, IRF7, MAPK6, CASP1, BTG3, DUSP2, MAP3K8, CCRL2, VSIR, RMC1, PPP1R15A, MTSS1, PPCS, WTAP, PIK3CD, GYG1, PFKFB3, MTMR10, ARPC1A, LTA, ADORA2A, MBNL3, SLC43A3, BCL2A1, NFIL3, FNIP1, CNEP1R1, TIMP2, ETS2, CDCA4, IGF2BP2, LAMTOR4, PRDM1, CD81, MIMS2, NLRP12, VPS26A, IFIH1, IFIT1, BABAM1, KIAA0513, ANKRD13D, EPB42, RSL1D1, MRPL14, TMEM167B, NFKBID, MCOLN2, ATP6V0C, IER5, TP53BP2, YIPF3, EIF5A, STX6, BCKDK, DENND5A, TNFAIP2, TRAF1, DUSP5, CLCF1, GK, CYP4B1, OAS2, HIVEP1, HHEX, OSM, CRLF3, GIT2, PLIN5, CCL3L1, ATP5PB, STK17B, TENT5A, RAF1, IFFO1, LAMTOR3, GLA, XAF1, ATP6V0A1, RIPK2, PLAUR, CEP63, WDR74, RPS6KA1, NFKBIZ, VAMP3, TNFSF10, DCUN1D3, EPM2AIP1, PPM1M, PBX2, ATP6V1D, PPP4R1, PYGL, SAP30L, GRAMD1A, PSMD7, ICA1, GTF3C3, MBP, TMEM205, IL1RN, CD300A, DMTN, HEMGN, CDC40, GRN, RAB22A, LMO2, PIM3, OASL, NARF, SMAD4, EVI2A, TJAP1, CCDC15, PADI4, JAML, ISG15, MCL1, NFKB2, PGD, MYO1F, CD36, TICAM1, MTF1, PECAM1, NUP214, CCL3, SRF, GBP4, MYC, G0S2, IRAK2, ZYX, GNG11, IGSF6, PELO, APOL3, RUBCNL, TNF, GNG10, SERTAD1, NCF4, ATF5, PPP2R2A, ME2, VPS37C, LRCH4
Column: 10875_2021_1115_MOESM2_ESM.xlsx-Supplemental_Table_S5-Gene_symbol
Caption: purified PRR agonists, recombinant cytokines, and pyogenic bacteria [16] (see “Methods” and Supplementary Table **S5**)  Supplementary file2 (XLSX 27 KB)

Genes (28): CNEP1R1, GRAMD1A, IFIH1, KIAA0513, PADI4, GK, TMEM167B, YIPF3, DCUN1D3, CYP4B1, ARPC1A, VAMP3, DPEP2, RASA1, SPEN, TWF2, MAP7D1, MCOLN2, TP53BP2, IRF7, SAP30L, ATP6V1D, SLC43A3, PPP2R2A, LAMTOR3, GNG11, XAF1, SQLE
Column: 10875_2021_1115_MOESM2_ESM.xlsx-Supplemental_Table_S6-Gene
Caption: purified PRR agonists, recombinant cytokines, and pyogenic bacteria [16] (see “Methods” and Supplementary Table **S5**)  Supplementary file2 (XLSX 27 KB)

Paper: PMC8604862
